Paper: PMC11339711
Source: Rummagene, which extracts columns of genes from supplementary tables. Genes are given as human symbols even where the study used another organism, and not in the table's order.

Column: fcae264.nxml-Table_2-Primer
Genes (6): CD200, CD200R1, CD47, EEF1A1, GAPDH, SIRPA
